Paper: PMC10602971
Gene lists read by software from the paper's tables and supplementary files (Rummagene). Names were converted to human gene symbols, whatever the organism studied; row order is not kept.

Column: 439_2023_2598_MOESM2_ESM.xlsx-SAINT_SAINTID4625_CYP26B1-PreyGene
Caption: Supplementary file2 (XLSX 444 KB)
Genes (1424): DDX18, ABCF2, CAMSAP3, ERBIN, TECR, COPG2, CDK1, TBK1, ACBD5, FLNA, IRAK1, PSMC2, SOAT1, MOSPD2, TNFRSF10B, PPP2R5C, CNNM3, NOL10, LBR, SLC25A4, AUP1, STUB1, WDCP, ATF6B, BRAP, PTBP1, RPS2, ATXN2L, MTMR3, GULP1, STXBP4, PSMD1, PIH1D1, NOP2, SEC24A, PDZD8, PLEKHG1, STRN, MVB12A, TNRC6A, BSDC1, COIL, EIF5, LTV1, MTDH, ATXN2, SARAF, STX10, ZNF507, MAP7D3, MRE11, RAB8A, PPP1R15B, PTDSS1, PPP1R2, MYBBP1A, ATP13A1, TJP1, RPS7, GPRC5A, LPGAT1, ARFGAP2, SNX19, CDC37, NDC1, ADAR, UBA1, DCAF7, RPL23, ST13, AGK, OSBPL9, IPO8, PSMC4, KIF5B, NHLRC2, STBD1, LARS1, TMEM209, BRI3BP, UBAP2, NRBF2, DDX21, CHCHD3, HDAC1, TMCO1, CUX1, VDAC2, SKA3, BZW1, LZTFL1, STON2, LCP1, COPG1, SPAG9, PTPRK, CRACR2A, KIDINS220, CISD2, MPHOSPH9, C19orf25, SERPINH1, TUBB, NOL11, CDR2, CYB5A, FZD6, ZWINT, GRAMD1A, BLTP1, RAB7A, ARL6IP6, PIGW, CFL1, ZMPSTE24, SF3B3, DHX29, STRN4, NUP205, SLC7A5, NAPG, RAB11A, RBBP7, NUCB1, HLCS, BIRC6, RPAP3, PGRMC1, SCFD1, TACC1, HSPA9, LRRC59, DNAJC1, PIAS2, DIPK1B, CREB3L4, PCBP2, TRIM28, SACM1L, FGFR1OP2, N4BP2, UTP14A, STK11, SRP54, YTHDC2, VPS51, ALDH18A1, CPAP, MTHFD1, RAB3GAP1, ITPR1, DAGLA, EPHA2, FAM241B, DAGLB, DNAJC21, FBL, ATXN3, BTF3, TBL2, PANX1, TBC1D5, NASP, GART, MUC19, MTR, HSPA1L, TAB2, GPAT3, STIP1, LIMA1, DSP, TMEM97, RAB10, DNAJC14, H2BC17, TMPO, LSR, OTULINL, TAB3, EEF1B2, RPS6, IPO4, UBA6, TMEM33, RNF17, PRPF8, TRIM37, MAP4, CFL2, IFT74, RRBP1, BCAS3, PPM1B, B4GAT1, HSP90AB1, USE1, KIAA1671, DNM1L, HNRNPD, SLC6A9, CNOT2, CYP51A1, ANXA2, TMEM237, JUP, UBFD1, PSMD12, MACF1, GPBP1L1, SIGMAR1, RAPGEF6, TMCC3, CCT4, DDRGK1, LYSMD3, GORASP2, WASHC2C, SLC12A7, ARF1, RPL9, PFDN2, CLGN, KIAA0319L, VCPIP1, JAGN1, CARD8, FAM193A, BACH1, PRRC2B, TLL2, CAV1, RSL1D1, POLR3C, HSPA2, JPT2, SCARB1, PSMC5, WDR18, AP1M1, INF2, STK4, PCBP1, CLMN, VRK2, TNRC6B, ELAVL1, RBBP4, COG7, GOLGA5, SACK1G, NBAS, EBNA1BP2, AHNAK, IBTK, NUP214, CTPS1, TAGLN2, HNRNPAB, GTSE1, SRPRA, FAAH, CEP192, SLC12A4, ITM2B, SH3GLB1, CDR2L, QPCTL, TMEM263, USP5, CNOT3, RRP12, TMEM131L, FTSJ1, PIK3C2A, KRT1, CTTN, H3C15, DOP1B, H2AC1, VAMP7, HMOX2, GIGYF2, IRS4, SEC63, PGRMC2, HSP90B1, ATP2B1, NAP1L4, TJP2, USP19, ENO1, CHID1, NONO, JCAD, PPM1A, MTMR12, RIBC1, HBS1L, RANBP1, OBI1, ANKRD17, DPP3, PKN2, STX18, DYNC1LI2, NSDHL, TTK, ZYX, CDKAL1, SQSTM1, SUN1, ARFIP2, PEX19, MACO1, SYNM, DLD, NEFL, DDX3X, DDHD1, ALB, PSMD13, PAK4, GNL2, TBC1D15, FHIP1A, SLC11A2, TEX2, TRAP1, ASPH, NT5DC1, OSBPL8, NDUFA9, SCAMP1, RPL6, DPY19L3, CCNB1, PSMC3, ABCF1, RAB3A, ANKRD13A, PRIM2, ZFYVE16, NOLC1, EMC2, LSM14A, CAMSAP1, PPP6R1, CRYBG3, ILDR2, EIF4H, SPDL1, ABI1, RPL10, ATG2B, DENND4B, NEMP1, YTHDF2, ABCA3, ZNF622, DNAJC7, ADNP, NR3C1, PPP3CA, PABPC1, NOTCH2, UBAP2L, SARS1, PEX1, GLO1, MIB1, MDC1, BORA, DBNL, USP11, CAPZA1, U2SURP, UGT8, EGFR, LYZ, TTLL12, SLC27A2, KPNA2, RARS1, REEP3, COG4, CEP170, PABPC4, TCF25, MGST1, CACYBP, SLC12A2, HNRNPR, PHB1, AGTPBP1, DSC3, MSH5, RPS23, DNTTIP2, RPL14, RPL5, STIM2, CNN2, EDF1, SMC3, ASPSCR1, REEP4, USP13, SH3GLB2, ATP5F1A, ALDH1A2, STAT1, SEC22B, CNOT8, TUBB2A, VEZT, SAR1A, CCDC124, DDX46, EPS15, RANGAP1, CLCN7, WDR45, SAMD4B, PDCL, GAPDH, NUP98, HLA-C, DDX17, TUBA1A, DNAJC3, STX16, STRBP, HSD17B12, UFL1, DHRS7B, CNN3, ATP1A1, PDIA4, CHORDC1, NOP58, COMT, SFPQ, DSG2, CAND1, ELOVL2, STAU1, NPLOC4, CCT5, OLA1, CIP2A, ITPR2, EIF4G2, SYT11, MGA, RPL24, TES, OSBPL11, ARCN1, XPOT, FADS2, ATP6V1A, STX5, TARS2, TBKBP1, CCP110, PSMD4, PLEC, DVL2, STAM, SND1, GPHRA, RNF34, NFKB1, RTN1, EPB41, SYNRG, TMEM230, EIF2S3, IPO5, EPRS1, XRCC5, RPLP0, EZR, TSC1, RCN1, SLC75A1, GTPBP1, RPS11, CLTC, PGAP1, CHMP5, CPSF2, RPL23A, AKAP1, AHCTF1, GNAS, SRP72, CSTF2T, PREB, MTARC1, AMFR, MAGT1, MAVS, REEP2, CUL4B, BLVRA, ABI2, SPCS1, MTREX, SLC25A5, STING1, NPM1, TELO2, IQCB1, ZC3HAV1, KRT9, MXRA7, STT3B, TRIR, ERCC5, HM13, SAFB, ZNF598, XRN1, ZPR1, ARF5, PC, SH3GL1, KIFBP, H2AC19, RPL22, IST1, GNPDA1, HSPD1, STAT3, NAP1L1, XPO6, SPCS2, NUDT5, FAM171A2, GOLPH3L, LARP4, CKAP2, BNIP1, DDX5, RBM27, ACAT1, TXNL1, PTER, AKAP11, RAB6A, CHMP2B, L3MBTL3, TAOK2, RAB1A, NSUN2, HSPH1, FAF1, KNL1, CALR, PCCB, PLAA, SUPT16H, OGA, HLA-E, ANKIB1, OSBPL2, DSTN, RALA, MARS1, EIF3C, RPL27, RPN1, ECD, TFRC, SAR1B, PPP1CC, SNX1, YIPF3, UBE2J1, SSR1, LRRC57, ACACB, EIF2B5, FMR1, RPS15A, UBXN1, KPNB1, PFKP, FNDC3A, EIF3D, CNOT11, FAAP20, WFS1, GATAD2B, ATP2A2, CUEDC2, CGNL1, PARP1, RPL7, BRCA2, IKBIP, NOL6, LIMD1, MFHAS1, ACACA, ALDH3A2, TARDBP, HLA-A, H1-2, SLC25A6, ATP2C1, SNX2, DIS3, PRRC2A, PPP1CA, AHSA1, TFE3, EIF4G3, CERS2, APLP2, LNPK, ASS1, CAPZB, SUN2, PPAN-P2RY11, SUCO, DCAKD, AAGAB, RALB, UBXN6, ACSL3, SH3D19, HRNR, DENND4C, SMC2, CD2AP, LDHB, UNC45A, SF3A3, KRT6A, IFT46, STT3A, CIAPIN1, TBCB, RPL18A, TP53I11, TRPM7, KRT6B, DYNC1H1, WDR62, CRKL, OSBP, TMEM38B, ACTA1, TANK, FUS, NUMB, STAU2, RBM4, TAPT1, STXBP5, ERCC6L, FRS2, AGFG1, NARS1, CCDC47, GPATCH1, LMNA, GBF1, ECPAS, SLC30A6, TFCP2, HSD17B10, SMCHD1, UBE2D2, NFATC3, SCYL3, PUS7, G6PD, GPATCH4, GSK3B, MPP1, ATP6AP1, PCDHGB1, BLTP3B, TTC4, GPAT4, CNST, PSMD2, H2AX, TMEM131, FAM114A2, CCZ1, PPP2R2A, UBE2M, SETDB1, FITM2, BCAP29, TRIM25, CNNM1, ATP7B, WDR41, PEX5, SEC61A1, CYB5B, GGA1, VAPA, NACA, MSH6, SFXN1, PIGU, UBQLN1, GDI2, EPB41L2, ESYT1, FASN, SAMD8, EIF2AK3, RPS27, SLC30A1, MMGT1, PLEKHA8, NPC1, EDC3, IGF2R, SEC24C, RPL17, RPL31, SLC33A1, TIMM50, KRT2, TUBB4A, UBXN8, FAM135A, GAB1, CLCC1, EPN1, CEP97, FLII, POM121C, CCPG1, SUGP2, SRP68, RDH11, XRCC6, COPB2, ANKLE2, SEC31A, PARP16, ATP6V1B2, GEMIN5, MKI67, HNRNPA0, DICER1, XXYLT1, PDXDC1, PRDX4, GLB1L2, DDX24, LMNB2, GOLGA3, HERPUD1, ERGIC1, RAB13, RPS9, KRT18, WDR44, VCP, PTPN1, WIPI2, NUP210, LSM14B, DIAPH3, TOP2A, RANBP2, TXLNG, DPYSL3, EEF2, APP, UBXN4, MAP3K7, HAUS6, SF3B2, HNRNPA2B1, GAPVD1, STK26, DOLPP1, KIF14, IPO7, ACTB, CDCA3, TMEM35B, LRIF1, TMOD3, GCN1, KRT16, CCDC50, RPGR, NSFL1C, CEP55, STRN3, STIM1, H2BC18, FARSA, CGN, PDLIM1, LRCH4, RAB3GAP2, CDC42EP1, SYNE3, CLPTM1L, JUN, OCRL, TMEM59, RPA1, DDX19B, WASHC5, GPRC5C, PKM, SCAMP2, NAT10, MSH2, ARHGEF16, MAP3K21, MAP1B, ANKHD1, TBCE, FAM171B, NAXE, RTN4, IGF2BP2, MIEF2, SMC1A, SELENON, DNAJC25, SANBR, TPD52L2, SNAP47, SCYL2, DENND4A, DHX9, SLC1A5, MEAK7, CAPZA2, SORBS1, UGGT1, ITM2C, PRR11, TFIP11, GTPBP4, KIAA2013, SGCE, SLMAP, ARFGAP3, CHML, GOLPH3, SLC25A13, HK1, SLC9A1, NECTIN2, KRT19, COPZ1, UBXN2A, HNRNPU, JPT1, FERMT2, BUB1B, OCIAD1, HSPA8, HAUS8, JPH1, TMX2, HLA-B, ATP6AP2, NFXL1, PKMYT1, SURF4, FAM177A1, KLHL5, CASP8, DNAJA1, LAS1L, RAB27B, FAF2, SLC25A3, PBXIP1, EIF2S1, NVL, HSP90AA1, CCT2, ATG2A, H4C15, MCM4, TAF15, SNRPC, PRKDC, SLC7A1, LRP1, YWHAE, ANO10, LMAN1, RHBDD3, ALYREF, ATP2B4, GANAB, LEMD3, EMD, DRG1, CKB, TOR1AIP2, KCNQ5, TUBA1C, ITPR3, TRIP12, RPL34, RAB3B, BCAP31, PDLIM3, C2CD2L, ZMYM1, EIF4A3, FHL1, DNAJB14, CDV3, CAVIN1, CCT6A, HNRNPM, HSD17B4, TMEM59L, IK, PDIA3, MYBL2, NEK1, ESF1, NMT1, CLINT1, GTF3C1, FKBP8, CLEC16A, PDLIM5, TPX2, TTC1, EXOC4, FNDC3B, AFDN, TP53BP2, RACK1, USP15, DPY19L4, SCD5, E2F4, TAB1, MACROH2A1, CSDE1, EFHD2, EMC8, CANX, PSMC1, COPA, MATR3, VIM, RPN2, TMX3, G3BP1, SLC30A7, SLC37A4, UCHL1, TUFM, ITPRID2, RPL18, PIGO, FBXO4, BTF3L4, ABHD12, NUDC, VPS13C, PAK2, STMN1, EIF4B, CSE1L, PRRC1, MCM3, KRT10, EIF5A, RTN3, TCP1, ZC3H11A, TBC1D20, CCT8, EIF2S2, TMEM109, IPO9, ATAD3A, EPS15L1, GRIPAP1, TOR1AIP1, RAB21, WLS, BAG3, PICALM, BSG, TOM1, ATG13, PPM1G, C1orf198, CBX1, AP1B1, SLC38A2, GNB1, CHMP4B, GRWD1, HSPA4, NUCLEOLIN, SRPRB, SLC35G2, PSMD14, YARS1, ARF4, SLC38A1, PRKCQ, NUP88, BET1, TSR1, BICD2, COPB1, PCCA, LRIG3, SUPT5H, PIK3C3, RPS8, SMG7, RPS6KC1, PARP4, DDX6, CKAP5, RMDN3, SPINT2, H2AZ1, FAM171A1, MBOAT7, PALLD, PXN, MRTFB, LTN1, PHGDH, PDCD5, AP3D1, HNRNPF, GNAI3, ANO6, PCNP, VCL, WASHC2A, CFAP36, TRAFD1, NUP107, PCNA, BUB1, SEC62, SLC3A2, MCCC1, FANCI, SF3B1, PRAF2, GMPS, CREB3L2, SYNE1, PTPN11, GTF3C5, CCT7, ESYT2, UBE2N, INTU, CSNK1A1, MIA3, PTPN9, FDFT1, DGKE, GSK3A, SERBP1, LRRC8C, HSF2, RBSN, PRKAR2A, DDX19A, TMX1, BUB3, TRIM59, JPH3, ECE1, APOL2, TRIM13, PTDSS2, TMEM106C, SEC24B, CEP295, RPS3, IGBP1, GPRASP2, LASP1, UBAP1, CYFIP2, CETN2, PALD1, UNK, STXBP3, CDK5RAP3, CC2D1A, MAST3, EIF3F, ITGB1, N4BP1, RPL7A, TLN1, RIMKLA, DGKH, DNAJB12, VKORC1L1, EPB41L3, PCMT1, H2AC13, KRT8, GRAMD2B, NCAPH, ORMDL1, DDX39A, RPS4X, TUBB2B, TTF2, SNAP29, TUBB6, TEX264, HNRNPH1, HNRNPL, RPS26, TPD52, PLD3, SLK, KIAA0232, DHX15, DDOST, RPL11, SDF4, ZFYVE19, RINT1, CPD, TMCO4, PDCL3, LARP1, MTAP, GGT7, RUVBL1, NFKBIE, TUBB4B, GARRE1, UBR7, MCM7, ANXA5, TMEM41B, U2AF2, DIP2B, EIF3G, KRT14, LRRC8A, SMG9, VANGL1, CYFIP1, RAB27A, USP14, NUP133, LNPEP, PRDX1, STOML2, DCUN1D4, ENTR1, ACOT7, CYLD, DDB1, CSTF2, PRDX6, ATAD1, KRI1, YKT6, HNRNPC, SEC61B, ZFP36L1, NUP50, LTAP1, ASNS, LMBR1, UBXN2B, RRP1B, RAB18, ABCD3, NT5C3A, ARL6IP5, SIPA1L2, FARSB, DHCR7, YIF1A, HACD3, UBP1, RICTOR, LUZP1, DNMBP, SEC23IP, PFKL, PLK1, RPL13A, SGPL1, RRM2, NETO2, WAPL, RAB23, PRRC2C, ARFGAP1, CD2BP2, ASTN1, UCHL5, ELMOD2, SUB1, CAD, TMEM214, R3HCC1L, RAB8B, PDIA6, RPL4, ASF1B, ADISSP, PCDHGB5, TM9SF2, SNCA, DPYSL2, NUP155, GJA1, VAPB, RPL8, OCLN, LPP, ATP9A, CSK, GPN1, DHX30, TYW1, CNDP2, TTC13, UBE2O, SELENOS, CEP85, PIGK, RER1, TIGAR, TMC7, TFDP1, RAN, ALG9, APBB1, TCOF1, AAR2, TMED5, SPTLC1, EEF1A1, SNRNP200, LRRC8D, SRRM2, ALG11, DNAJC16, GRAMD1B, HDLBP, PTPN2, FANCD2, IGF2BP3, DHRS13, HCFC1, UBA52, PPP6R3, AAAS, NBR1, TMED2, EDC4, KTN1, MCM6, EIF4G1, CCNB2, RPL3, MYH9, BCCIP, LYPLA2, IGF2BP1, EMC7, HNRNPK, RCN2, FXR1, RNF10, CALCOCO2, ZFHX4, TAX1BP1, LSG1, RUVBL2, KIF11, EHBP1, USP16, ABCE1, HSPA1A, DHRS7, STOM, ARHGAP1, STRAP, ATP11C, TAF1, PRMT7, EIF4A1, LPCAT2, CLPTM1, MMS19, FXR2, DVL1, BCR, SCAP, LZTS2, ABLIM1, TP53, LMNB1, HMOX1, GNL3, AGPAT1, CAMLG, MEGF8, ALMS1, NUP93, SMCR8, SYNE2, SYAP1, LPCAT1, RPL15, PDE3B, FAM91A1, GSPT1, CSN1S1, PKD2, NUP153, ST7, TAF7, NFKBIB, KNOP1, ACLY, SCYL1, HACL2, SLC25A1, COG3, SSR4, TUBA1B, TMEM222, NUP160, TOM1L2, ZDBF2, ARHGEF10, PJA2, CYB5R3, KHSRP, LRRC40, ACBD3, KCNB2, ORMDL2, SEC16A, SPART, RPL13, SECISBP2, RPL27A, POR, RPS15, FAM111B, RABL3, SMPD4, HAT1, PSPC1, REEP5, TMEM201, MPDZ, VDAC3, RAB29, TPT1, DPY19L1, DVL3, LMF2, CNOT1, FTSJ3, HSPA5, EIF5B, AFG2A, SLC4A7, SLC6A15, STX17, USP9X, RFT1, DDX39B, CPSF6, AARS1, TM9SF4, SYNCRIP, USP7, NUFIP2, SNX9, TRAPPC5, DGCR2, CKAP4, SLC16A1, DNAJB1, GLRX3, SUGT1, SPAG5, FBXL20, PDAP1, PFN1, ATF6, TMED8, RELA, RPL21, CSRP2, TIPRL, CCT3, CHMP7
